Source: Rummagene, which extracts columns of genes from supplementary tables. Genes are given as human symbols even where the study used another organism, and not in the table's order.

Genes (1640): A1CF, AATF, ABCA12, ABCG4, ABHD4, ABI1, ABLIM1, ABR, ABT1, ACACB, ACADVL, ACAT2, ACER3, ACLY, ACO1, ACOT7, ACP2, ACSBG2, ACYP1, ADAM11, ADAM19, ADAM23, ADAMTS1, ADAMTS4, ADAMTSL4, ADGRA3, ADIRF, ADISSP, ADORA2B, ADRA1A, ADRM1, ADSL, AFF1, AFG3L2, AHCY, AHCYL1, AHSA1, AIFM1, AIMP2, AJUBA, AKAP12, AKR1B1, AKR1C1, AKR1C2, AKR1C3, AKR1C4, ALDH1A3, ALDH3A1, ALDH3A2, ALDH3B1, ALDH7A1, ALPG, ALPP, ALYREF, AMBN, ANG, ANGPTL4, ANK1, ANKRD10, ANKRD30A, ANLN, ANP32A, ANTXR1, ANTXR2, ANXA1, ANXA3, ANXA5, ANXA6, ANXA8, AP2S1, APBB3, APEX1, APH1A, APMAP, APOBEC1, APOBEC3C, APOL4, APP, ARAP1, ARCN1, AREG, ARFGAP1, ARHGEF15, ARHGEF17, ARID1B, ARL4C, ARL6IP1, ARL6IP5, ARPC1B, ARPC2, ASB16, ASB4, ASPA, ASPH, ASPM, ASS1, ATAD2, ATF3, ATF4, ATIC, ATL2, ATP1A1, ATP1A4, ATP1B3, ATP2A2, ATP5F1A, ATP5F1B, ATP5IF1, ATP5MC1, ATP5MC3, ATP5MJ, ATP5PB, ATP5PD, ATP5PO, ATP9A, ATRN, ATXN2L, AUP1, AURKA, AURKB, AVPI1, B3GALNT1, B3GALT4, B3GALT5, B4GALT5, BAG3, BAG6, BANF1, BARD1, BAX, BAZ1A, BBOX1, BBS2, BCAP29, BCAP31, BCAS1, BCL2L11, BCL6, BCO2, BCR, BHLHE40, BIN2, BIRC5, BIRC6, BLCAP, BLTP2, BMP4, BOLL, BPY2, BRCA1, BRD10, BRD7, BRD8, BRIX1, BRMS1, BRS3, BSG, BST1, BTBD3, BTF3, BTG1, BTN3A3, BUB1B, BZW1, C1QB, C1QBP, C22orf31, C3, C5AR2, CABP2, CACNA1A, CACNG4, CACNG5, CALCOCO2, CALM1, CALR, CAMK2D, CAPG, CAPN11, CAPRIN1, CASC3, CAST, CAVIN2, CAVIN3, CBLB, CBR1, CBX3, CBX5, CCDC196, CCDC197, CCDC80, CCDC85B, CCL14, CCL18, CCL2, CCL23, CCL28, CCM2L, CCN1, CCN2, CCN5, CCNA2, CCNB1, CCNB1IP1, CCNB2, CCND1, CCND2, CCNL2, CCR6, CCT2, CCT3, CCT4, CCT5, CCT6A, CCT8, CD151, CD1A, CD276, CD44, CD47, CD53, CD58, CD59, CD63, CDA, CDC123, CDC20, CDC25B, CDC45, CDCA7, CDCP1, CDH13, CDH19, CDHR5, CDK11A, CDK2AP1, CDKL3, CDKN1A, CDKN1B, CDKN2A, CDKN2B, CDKN2D, CDKN3, CDX1, CEBPB, CELA2A, CENPF, CENPK, CEP104, CEP126, CES2, CFAP20, CFAP263, CFAP61, CFHR3, CGN, CHEK1, CHI3L1, CHM, CHORDC1, CHRNB3, CHRNB4, CHRND, CIITA, CIRBP, CKAP2, CKLF, CKS1B, CKS2, CLASP1, CLDN1, CLDN14, CLIC1, CLIC3, CLNS1A, CLPS, CLPTM1L, CLRN1, CLSTN1, CMAS, CMTM1, CMTM4, CMTM7, CNBP, CNGA1, CNGA3, CNN3, CNPY2, CNR1, CNTN1, CNTN4, CNTN5, COA3, COL17A1, COL25A1, COL4A1, COL5A2, COL6A3, COL7A1, COPA, COPE, COPS6, CORO1A, COTL1, COX15, COX17, COX4I1, COX4I2, COX6A1, COX7B, COX7C, CPA4, CPM, CPN1, CREG1, CRIP2, CRNKL1, CRTAM, CRYBA1, CS, CSDE1, CSE1L, CSF2RA, CSHL1, CSN2, CSRNP1, CST5, CSTA, CTAG1B, CTDSPL, CTH, CTNNAL1, CTNNB1, CTNND1, CTPS2, CTSC, CTSH, CTSK, CTSL, CTSV, CUL3, CXCL8, CYP11A1, CYP2C8, CYP3A4, CYP4A11, CYP4F2, CYP4F8, CYP4X1, CYP7A1, CYSLTR1, CYTH1, DAAM1, DAD1, DAP, DBT, DCBLD2, DCN, DCTN2, DDB1, DDB2, DDOST, DDR1, DDRGK1, DDX17, DDX39A, DDX42, DEAF1, DEFA6, DEFB119, DEK, DHCR24, DHCR7, DHX15, DHX9, DIAPH1, DKC1, DKK1, DLAT, DLG5, DLGAP5, DLST, DMKN, DMRTC2, DNAJA1, DNAJB2, DNAJB6, DNAJC3, DNAJC5, DNAJC9, DNASE1L1, DNMT1, DNTTIP1, DOC2A, DOCK1, DPF3, DPP3, DPP6, DRAP1, DRD3, DUSP1, DUSP14, DUSP4, DUSP5, DUSP6, DYNC1H1, DYNC1LI1, DYNLL2, DYNLT1, DZANK1, EBPL, ECE2, ECH1, ECI1, ECI2, ECT2, EDEM1, EDN1, EEF1E1, EFNA1, EGR1, EHD4, EIF2B3, EIF2S2, EIF3D, EIF3F, EIF3G, EIF3L, EIF4A2, EIF4B, EIF4E, EIF4G3, EIF5, EIF5B, EIF6, ELAC2, ELAVL1, ELOA, ELOB, ELOC, ELOVL1, ELOVL2, ELOVL5, ELOVL6, ELP4, EMP1, EMP3, ENSA, ENY2, EOMES, EP300, EP400, EPB41, EPCAM, EPS8L2, EREG, ERH, ERLIN2, ERRFI1, ESR2, ESYT1, ETFA, ETHE1, ETV5, EWSR1, EXO1, EXOC3L4, EXOSC8, EXOSC9, F2R, F5, F8, FADS3, FAM217B, FAM53C, FAP, FBLN1, FBXO30, FBXO32, FCAR, FCN3, FCRLA, FDFT1, FDPS, FEN1, FERMT1, FERMT2, FETUB, FEZ1, FGF12, FGF18, FGFBP1, FGFR1, FGFR2, FH, FHL2, FKBP2, FKBP4, FKBP5, FKRP, FLI1, FLNB, FLRT2, FN1, FOLR2, FOS, FOSB, FOXC2, FOXD1, FOXN3, FSCN1, FSCN2, FST, FSTL1, FTH1, FUS, FXR1, FXYD3, FXYD5, G3BP1, GABRE, GABRQ, GAD2, GADD45A, GADD45B, GAL3ST2, GALE, GALK1, GAR1, GART, GAS6, GATA3, GATA4, GBP1, GBX2, GCKR, GCLM, GDF10, GEMIN6, GFM1, GGH, GID8, GIMAP1, GIPC2, GJA1, GLO1, GLOD4, GLRX5, GLTP, GLUD1, GLUD2, GLUL, GM2A, GMPPB, GMPS, GNA15, GNL2, GORASP2, GPHA2, GPI, GPR15, GPR87, GPRC5A, GPRC5B, GPX3, GPX4, GRSF1, GSG1, GSTM1, GSTM4, GSTO1, GTF2F2, GTF2I, GTF3C5, GTPBP4, GTSE1, GUK1, GYG1, GZMA, H1-0, H1-10, H2AC12, H2AX, H2AZ1, H2BC11, H2BC12, H3-3A, H4C3, H4C5, HACD3, HADH, HAS3, HAT1, HBB, HBEGF, HBP1, HELLS, HERPUD1, HES2, HEXB, HFE, HGF, HIVEP2, HK1, HK2, HM13, HMBS, HMCES, HMGA1, HMGA2, HMGB1, HMGB2, HMGB3, HMGCS1, HMGN2, HMMR, HNRNPA1, HNRNPA2B1, HNRNPAB, HNRNPD, HNRNPH1, HNRNPH2, HNRNPM, HNRNPR, HNRNPU, HOMER1, HOMER3, HOXB6, HPRT1, HS3ST1, HS3ST2, HSD17B12, HSP90AA1, HSPA1A, HSPA8, HSPA9, HSPB1, HSPBAP1, HSPD1, HSPE1, HSPH1, HTR1D, HTRA1, HYPK, ICAM3, ICMT, ID3, IDH1, IDI1, IER2, IER3, IFI16, IFI35, IFNA14, IFNGR2, IFRD2, IFT122, IGBP1, IGF1, IGF2BP2, IGFBP2, IGFBP3, IL18, IL1A, IL1R2, IL1RN, IL20, IL24, IL27, IL2RG, IL36G, IL4R, IL6, ILKAP, IMPA2, IMPDH2, INHBE, INIP, INPP1, INPP5D, INS, IRAG1, IRAK1, IRF2BPL, IRF4, IRF6, ISLR, ITGA3, ITGA6, ITGAL, ITGB1, ITGB3BP, ITGB4, ITGB5, ITIH2, ITM2B, ITPR3, IVNS1ABP, JAG1, JAG2, JUNB, KANK1, KARS1, KCNA10, KCNIP2, KCNIP4, KCNJ9, KCNK16, KCNMA1, KCNMB3, KCNN4, KDELR2, KDM5A, KGD4, KHDC4, KHDRBS3, KIAA1191, KIDINS220, KIF14, KIF20A, KIF23, KIF2C, KIFC1, KIR2DL1, KIR2DL4, KL, KLF6, KLF9, KLK5, KLK8, KPNA2, KPNA5, KPNB1, KRAS, KRT15, KRT18, KRT37, KRT6B, KRT7, KRT8, KRTAP11-1, KRTAP16-1, KRTAP4-12, KRTAP4-4, KRTAP5-9, KYNU, LAMA3, LAMB2, LAMB3, LAMC2, LAMP1, LAMTOR5, LAPTM4A, LBR, LCP2, LDHA, LDHB, LDLR, LEPROTL1, LFNG, LGALS4, LHX1, LIF, LIMK1, LIMK2, LIN28A, LIPG, LMNA, LMNB2, LPXN, LRIG1, LRP8, LRPAP1, LRRC59, LRRC8C, LSM3, LSM5, LSM6, LSM7, LTAP1, LY6E, LYAR, LYNX1, LYZ, MACROD2, MACROH2A1, MAD2L1, MAEA, MAGEA3, MAGEA6, MAGED4, MAGEE1, MAGI1, MAL, MAL2, MALL, MALT1, MAN1A1, MAN2A2, MAN2B1, MANF, MAOA, MAOB, MAP2K1, MAP2K3, MAP2K6, MAP3K13, MARCHF6, MASP1, MAT2A, MAT2B, MATR3, MBD2, MBD3L2, MC1R, MCC, MCFD2, MCM10, MCM2, MCM3, MCM7, MCM8, MCTS1, MDH1, ME2, MED19, MELK, METTL3, MFAP1, MGME1, MGST1, MGST3, MID1, MIER1, MIS12, MIS18A, MKKS, MMADHC, MME, MMP1, MMP10, MMP14, MMP2, MMP23B, MMP25, MPIG6B, MRE11, MRPL14, MRPL15, MRPL16, MRPL17, MRPL18, MRPL19, MRPL20, MRPL22, MRPL23, MRPL24, MRPL30, MRPL32, MRPL35, MRPL39, MRPL49, MRPL51, MRPS26, MRPS28, MRPS30, MRPS5, MRPS6, MRTO4, MS4A1, MS4A6A, MSH2, MSH5, MSH6, MSMB, MSMO1, MSN, MSRB2, MSX2, MT-CO1, MT1E, MT1X, MT4, MTA3, MTAP, MTHFD2, MX2, MYBL2, MYDGF, MYEF2, MYG1, MYO1E, MYO1G, MYOF, MYOZ1, MYOZ2, NAE1, NAGS, NAP1L2, NAP1L4, NARF, NBEA, NBR1, NCALD, NCAPH, NCF4, NCOA7, NDC80, NDN, NDRG1, NDST2, NDUFAB1, NDUFB2, NDUFB6, NDUFB9, NDUFS2, NDUFS3, NDUFS5, NDUFS6, NEBL, NEDD8, NEDD9, NEK1, NEK2, NELFCD, NET1, NETO2, NFAT5, NFATC4, NFE2L2, NFE2L3, NFKB1, NFKBIA, NFX1, NHSL3, NME1, NMNAT1, NNMT, NOLC1, NONO, NOP10, NOP14, NOP53, NOP56, NOP58, NOTCH1, NPTX1, NPY5R, NR1D1, NR2C1, NR4A1, NRDC, NRSN1, NT5E, NTF4, NTRK3, NUCKS1, NUCLEOLIN, NUDC, NUDT3, NUDT5, NUF2, NUP107, NUP133, NUP155, NUP205, NUP62, NUP88, NUSAP1, NXF2, NYX, OAS2, OAT, OCIAD1, ODC1, OGA, OGG1, OGT, OPN1MW, OPN1SW, OPTC, OPTN, OR12D3, OR1E2, OR1G1, OR1J2, OR2J2, OR51B2, OR51B4, OR5P3, OR7C2, ORC5, OSBPL9, OSGEP, OSGIN1, OXA1L, P2RY12, PA2G4, PABPC1, PABPC4, PACSIN1, PADI4, PAFAH1B1, PAICS, PAK2, PAM, PANK2, PANK3, PANK4, PANX1, PANX2, PAPSS2, PARK7, PARP1, PATJ, PAX2, PAX4, PBK, PBRM1, PCBP2, PCDH7, PCDH8, PCDHA10, PCDHA9, PCDHB9, PCDHGA1, PCDHGA11, PCDHGA12, PCDHGA3, PCDHGA5, PCDHGA8, PCDHGB1, PCDHGB2, PCDHGB3, PCDHGB4, PCDHGB6, PCDHGC3, PCDHGC5, PCGF2, PCLAF, PCNA, PDCD5, PDHB, PDIA3, PDIA4, PDLIM1, PDXK, PDZD2, PDZK1IP1, PEG10, PER1, PFDN2, PFN2, PGAM1, PGF, PGM1, PGRMC2, PHACTR3, PHB1, PHC3, PHLDA2, PHLDA3, PHOX2B, PIK3R1, PIR, PITHD1, PITRM1, PKMYT1, PKP3, PLAAT2, PLAAT4, PLAC8, PLAGL2, PLAT, PLAU, PLAUR, PLCB1, PLCB3, PLEK2, PLEKHB2, PLK1, PLK2, PLK4, PLOD3, PLPBP, PLPP3, PLRG1, PLSCR4, PLXNB2, PMPCB, POF1B, POGZ, POLA2, POLE3, POLE4, POLR1D, POLR2G, POLR2I, POLR2K, POLR3E, POLR3H, POLR3K, POP5, PPARG, PPEF1, PPIB, PPIE, PPIH, PPIL3, PPL, PPP1R14B, PPP2CA, PPP2R1A, PPP2R5E, PRC1, PRDM12, PRDM9, PRDX1, PRDX3, PRDX4, PRDX6, PRELID1, PRIM1, PRKAG2, PRKCD, PRKCI, PRKDC, PRKG2, PRMT5, PRNP, PROK2, PROS1, PRPF19, PRPF6, PRRC2C, PRSS16, PRSS2, PRSS23, PRSS3, PSAP, PSIP1, PSMA1, PSMA2, PSMA3, PSMA4, PSMA6, PSMB1, PSMB3, PSMB6, PSMB7, PSMC1, PSMC2, PSMC3, PSMC3IP, PSMC4, PSMC5, PSMD1, PSMD11, PSMD13, PSMD14, PSMD2, PSMD4, PSMD8, PSME2, PSMG1, PTBP2, PTDSS1, PTGES, PTGFRN, PTGS2, PTHLH, PTPDC1, PTPN1, PTPN13, PTPRE, PTPRH, PTTG1, PTTG1IP, PUM3, PXDN, PYCR2, PYGL, QSOX1, RAB15, RAB21, RAB32, RAB34, RAB38, RAB39B, RAB5IF, RAB9B, RABGGTB, RAD1, RAD21, RAD51C, RAD54L2, RAG1, RAI1, RALGAPB, RALY, RANGAP1, RAPGEF2, RARS1, RASA4, RB1CC1, RBBP7, RBBP8, RBM39, RBX1, RCC2, RCE1, RCN2, RCVRN, RDH11, REN, REPIN1, RER1, RFC2, RFC4, RFT1, RGP1, RGS2, RGS7, RHOBTB3, RHOC, RIPK4, RNASEH1, RNF11, RNF138, RNF7, RNPEP, ROBO1, ROMO1, ROR1, RPA2, RPL15, RPL17, RPL36AL, RPL39L, RPN1, RPRM, RPS27L, RPS6KA1, RPS6KA4, RPS7, RRAGB, RRBP1, RRM1, RRM2, RRP15, RTF2, RTN3, RTN4, RTRAF, RXFP2, RXYLT1, RYK, S100Z, S1PR5, SAA1, SACK1D, SAE1, SAFB, SAP30, SARM1, SBDS, SCAP, SCARF2, SCD, SCG5, SCNN1A, SCPEP1, SDC1, SDC4, SDCBP2, SDF2L1, SEC13, SEC14L1, SEC14L2, SEC22B, SEC23B, SEC61G, SECISBP2, SELENOF, SELENOH, SELENOK, SELENOT, SELL, SEM1, SEMA3A, SEMA6D, SEPTIN4, SEPTIN6, SEPTIN8, SERBP1, SERPINB12, SERPINB2, SERPINE1, SERPINE2, SERPINH1, SETDB2, SF1, SFN, SFRP1, SFXN1, SFXN2, SGCD, SGK1, SH2D1A, SH3BGRL3, SH3GLB1, SIRT5, SIVA1, SKIC8, SKP2, SLBP, SLC12A1, SLC16A3, SLC19A1, SLC1A3, SLC20A1, SLC22A8, SLC25A20, SLC25A21, SLC25A3, SLC25A39, SLC25A40, SLC25A5, SLC2A1, SLC2A5, SLC30A4, SLC30A9, SLC35A3, SLC39A4, SLC3A2, SLC41A1, SLC44A2, SLC45A1, SLC6A4, SLC6A7, SLC7A5, SLCO4A1, SLF2, SLIRP, SLN, SMARCA4, SMC2, SMC4, SMOX, SMTN, SNAI2, SNAP91, SNCG, SNIP1, SNRNP40, SNRPA1, SNRPB, SNRPB2, SNRPD1, SNRPD3, SNRPE, SNRPG, SNTB2, SNTG1, SNU13, SNURF, SNX12, SNX5, SNX7, SOD1, SON, SORCS2, SORL1, SOX15, SOX4, SOX9, SP100, SP7, SPAG1, SPAG5, SPAG6, SPAG9, SPANXD, SPATA6, SPECC1, SPG7, SPOCK1, SPON1, SPRED1, SPRR4, SPRY2, SPSB3, SQLE, SQOR, SRI, SRM, SRP54, SRPK1, SRR, SRRM1, SRSF1, SRSF10, SRSF5, SRSF9, SSB, SSBP1, SSRP1, SSX2, SSX3, ST13, ST6GALNAC2, ST7, STAG3, STARD7, STC2, STIM1, STIP1, STK3, STMN1, STT3A, SUCLG1, SULF2, SULT1E1, SUN1, SUN2, SUOX, SUV39H1, SVEP1, SYNGR3, SYT13, SYT8, TACC3, TACSTD2, TAGLN, TARDBP, TARS1, TASOR, TBC1D1, TBC1D5, TBL1XR1, TBX19, TBXA2R, TCEA1, TCL1A, TCP1, TEDC1, TERF1, TES, TEX13A, TFRC, TG, TGFA, TGFBR3, THAP12, THBS1, THOP1, TIGD1, TIMELESS, TIMM17A, TIMM21, TIMM23, TIMM8B, TIMM9, TIMP1, TINAGL1, TJP1, TK1, TKT, TLR2, TM4SF1, TM6SF2, TM7SF3, TMED2, TMEM147, TMEM14A, TMEM14C, TMEM165, TMEM183A, TMEM258, TMEM63A, TMEM9, TMEM9B, TMPRSS4, TMSB4X, TMSB4Y, TNFAIP2, TNFAIP3, TNFRSF12A, TNFRSF21, TNFRSF6B, TNIP1, TNK2, TNNI2, TNNI3, TNPO1, TNS3, TOB1, TOMM40, TOMM7, TOP1, TOP2A, TP53I3, TPM1, TPM3, TPX2, TRA, TRA2A, TRA2B, TRAF2, TRAF5, TRAF7, TRAFD1, TRAPPC3, TRAPPC4, TRIB1, TRIB2, TRIB3, TRIM14, TRIM16, TRIM22, TRIM29, TRIM5, TRIM8, TRIP12, TRMT5, TRO, TRPC4, TRPM8, TRPV6, TSC22D3, TSPAN3, TSPAN5, TSPEAR, TSPO, TSPY2, TST, TTC8, TUBA1B, TUBA1C, TUBA4A, TUBB, TUBB6, TUBE1, TUBG1, TUBGCP3, TUFT1, TWF2, TXN, TXNDC12, TXNDC9, TXNIP, TXNL1, TYMS, U2AF1, UBA1, UBAC2, UBB, UBE2A, UBE2C, UBE2E1, UBE2E3, UBE2I, UBE2S, UBE2V1, UBL5, UBQLN1, UBR1, UBXN4, UCHL3, UGCG, UGT1A10, UGT1A3, UHMK1, UHRF1, UPP1, UQCRB, UQCRC1, USP1, USP21, USP7, VAMP1, VCL, VCP, VCPIP1, VEGFC, VEZT, VIPAS39, VN1R3, VPS26A, VRK1, VSIG4, VSTM2L, VTI1B, WAC, WDHD1, WDR12, WDR4, WDR5, WDR82, WFDC10B, WFDC2, WFDC9, WNT7A, WRAP73, WSB1, XCR1, XPC, XPO1, XPOT, YAP1, YARS1, YARS2, YPEL5, YTHDF1, YWHAB, YWHAH, YWHAQ, ZC3H15, ZCRB1, ZDHHC15, ZDHHC19, ZFAND5, ZFP36L1, ZKSCAN4, ZMAT3, ZMPSTE24, ZNF268, ZNF274, ZNF284, ZNF302, ZNF337, ZNF432, ZNF442, ZNF45, ZNF581, ZNF622, ZNRF1, ZRSR2, ZSCAN21, ZSCAN9
Column: pone.0034515.s003.xls-Microarray_3172_genes-Gene_Symbol
Caption: RNA and protein changes identified by each platform is provided in the supplementary information (**Table S1**)  Significant gene and protein lists measured by microarrays, FTICR proteomics and western blot analysis in the time course study. The file includes gene/protein identifiers from each platform and values listed are log10 expression ratios relative to time 0 hr controls.(XLS)  Click here for additional data file

Genes (418): ABI1, ACADVL, ACAT1, ACOX3, ACSL1, ACSL3, ACTB, ACTN2, ACTN3, ACTR2, ADAM30, ADRM1, AIFM1, AK2, AKR1C1, AKR1C2, ALB, ALCAM, ALDH1A2, ALDH3A2, ALDOA, ANXA2, ANXA4, AP1B1, AP2A2, APEH, ARHGEF17, ASAP1, ASPSCR1, ASRGL1, ATP1A1, ATP1A2, ATP1B1, BAG3, BOD1, C12orf57, C14orf39, CALR, CAP1, CAPZB, CASP6, CAST, CAV1, CCDC88C, CCN1, CCND1, CCT2, CD151, CD44, CDC42, CDH1, CFL1, CIAPIN1, CLASP1, COPA, CORO1A, CORO1C, COTL1, COX6B1, CPNE3, CPT2, CRBN, CRIP2, CSNK2B, CSTF1, CSTF2, CTNNA1, CTNNA2, CTNNB1, CTSZ, CYC1, CYP51A1, DAZAP1, DDX21, DDX6, DHRS7, DHX9, DLD, DNAJC3, DNASE2, DPF2, DSTN, DUT, DYNC1H1, DYNLL2, ECH1, EEA1, EEF1A1, EEF1D, EEF2, EFHD2, EGFR, EHD2, EIF1B, EIF2B5, EIF2S1, EIF2S2, EIF2S3, EIF3H, EIF4E, EIF4G1, EIF4H, ELAC2, ELOVL1, EMG1, EML4, ENO3, EPB41L1, ERC1, ERP44, ERRFI1, ESD, ETF1, EXOSC7, F11R, F3, FDXR, FERMT2, FHL2, FKBP2, FKBP4, FKBP5, FLAD1, FLNA, FRAS1, FUBP3, G3BP1, GDI1, GDI2, GEMIN5, GFPT1, GLRX3, GLUD2, GLUL, GM2A, GNAO1, GOT1, GPC1, GPR180, GPRC5A, GPX1, GRB2, GRN, GSDME, GSK3B, GSN, GSTM1, GSTM3, GSTM4, HADHB, HARS1, HDAC2, HDHD5, HECTD1, HMGB1, HMGCL, HMGCS1, HNRNPD, HNRNPK, HNRNPL, HSD17B8, HSPA1B, HSPA8, HSPA9, HSPD1, ICOSLG, IL18, INPP4B, IPO4, IRF6, IRF9, ISCU, ITGA2, ITGA3, ITGA6, ITGB1, ITGB4, ITGB6, ITPA, KIF1B, KPNA6, KRT1, KRT10, KRT17, KRT5, KRT6A, KRT6B, KRT6C, LASP1, LDHA, LGALS8, LMNA, LRRC59, LRRFIP1, MANF, MAP3K7, MAPK14, MAPKBP1, MAT2A, MATR3, MAU2, MBOAT7, MEAK7, MED24, MGME1, MGMT, MICAL3, MOB4, MRPL38, MRPS17, MSH6, MSN, MT1E, MT1X, MT2A, MTHFD1L, MYH10, MYH9, MYO1B, NASP, NDUFA5, NDUFV2, NECTIN2, NFIX, NMD3, NOP56, NOP58, NRDC, NRK, NUMA1, NUP153, NUP88, NUP93, NUTF2, ODC1, OGDH, OXCT1, P4HA1, PABPC1, PAFAH1B1, PAICS, PAPPA2, PCBP3, PCCA, PDCD4, PDHA1, PDHB, PDIA3, PDP1, PDS5A, PDXK, PEPD, PFKP, PFN2, PHGDH, PIN1, PKM, PKP1, PKP3, PLA2G15, PLEC, PLOD3, POGZ, PPFIA1, PPP1R12A, PPP2CA, PPP2CB, PRDX1, PRDX3, PRDX6, PRKCSH, PRMT5, PSAP, PSAT1, PSMA1, PSMC1, PSMD10, PSME1, PSME3, PTBP3, PTGFRN, PTK2, PTPRU, PWP1, PWP2, PXN, PYCR2, RAC1, RAC2, RANGAP1, RAP1A, RASA1, RBM14, RCHY1, RDH11, RDX, RNF149, RNF213, ROMO1, RPL12, RPL18, RPL18A, RPL23, RPL24, RPL27A, RPL3, RPL30, RPL32, RPL36, RPL3L, RPL4, RPL8, RPL9, RPLP1, RPN2, RPS11, RPS12, RPS2, RPS3, RPS3A, RPS4X, RPS6, RPS8, RPUSD2, RRAS2, RRBP1, RSL1D1, RTN3, RTRAF, S100A11, S100A2, SAFB2, SBDS, SCARB2, SCRN2, SDHA, SEC14L2, SEC23B, SEC31A, SERPINB2, SH2D3A, SHMT2, SIN3A, SLC20A1, SLC25A1, SLC25A10, SLC25A22, SLC25A3, SLC3A2, SLC44A2, SMAD2, SMYD5, SND1, SOD1, SPINT1, SPRR1A, SPRR1B, SPTBN1, SPTBN4, SQOR, SRP9, SRRT, SRSF1, STK39, STOM, STUB1, SUCLA2, SUCLG2, SULT1E1, TACSTD2, TAF2, TAGLN, TBC1D4, TBCB, TCERG1, THADA, THBS1, THOC3, THY1, THYN1, TKT, TM9SF2, TMED7, TMX1, TNS4, TOMM40, TP53I3, TPT1, TRIM16, TRIM25, TRIM28, TRIM29, TSEN15, TST, TTN, TUBA1A, TUBA1B, TUBA1C, TUBB, TXNL1, TXNRD2, U2AF1, UAP1, UCHL3, USP5, VAMP5, VCL, WDR1, WDR43, WDR77, XPO7, YWHAE, YWHAG, YWHAH, YWHAQ, ZNF106, ZNF143, ZYX
Column: pone.0034515.s003.xls-FTICR_511_proteins-GeneSymbol

Genes (63): ACAP2, ACTN1, ANXA1, ANXA11, AZGP1, BAD, BCAT1, BCL2L1, CALB2, CALD1, CALR, CDH3, CDK7, CSK, CSNK1E, CTNNB1, CTNND1, CTSD, DAG1, EIF4E, FGF2, FLOT1, GLUL, GNAT2, GOLGA2, GSTP1, ILF3, IQGAP1, ITGA2, JAG1, JUP, KPNA2, LAMB3, LIMA1, LMNA, MAPK14, MCC, MCM2, MST1R, NEK2, NME2, PAX5, PKP2, POLR1E, PRKAR2B, PRKCI, PTK2B, RAB11A, RUVBL2, SCARB1, SERPINE1, SMAD4, SNX2, SPTBN2, SRPK1, STAT3, STMN1, STXBP2, TIAL1, TRADD, TRAP1, TSNAX, TXNL1
Column: pone.0034515.s003.xls-Powerblot_83_proteins-Gene_Symbol

Paper: PMC3315547
